Source: Rummagene, which extracts columns of genes from supplementary tables. Genes are given as human symbols even where the study used another organism, and not in the table's order.

Genes (6): CD33, CST3, CX3CR1, HEXB, P2RY12, TMEM119
Column: 41593_2025_2151_MOESM6_ESM.xlsx-Microglia_Annotation_Signatures-Homeostatic

Genes (19): CCL2, CD74, CXCL10, FCGR1A, FGL2, GBP2, HERC6, IFITM3, ISG15, MX1, PARP14, RNF213, SAMD9L, SAMHD1, SLFN5, SP100, TOR3A, ZBP1, ZNFX1
Column: 41593_2025_2151_MOESM6_ESM.xlsx-Microglia_Annotation_Signatures-Inflammatory_IRM

Genes (7): AXL, CD9, CSF1, CST7, ITGAX, LPL, SPP1
Column: 41593_2025_2151_MOESM6_ESM.xlsx-Microglia_Annotation_Signatures-DAM

Genes (15): ABCA1, ABCG1, ABCG2, ACAT1, ANGPTL4, CD36, HAT1, HBP1, LPL, NFIA, NOS1, NR1H2, NR1H3, OLR1, PPARG
Column: 41593_2025_2151_MOESM6_ESM.xlsx-Microglia_Annotation_Signatures-Lipid

Genes (28): C4B, CD74, CTSS, HHLA1, HHLA2, HLA-A, HLA-B, HLA-C, HLA-DMA, HLA-DMB, HLA-DOA, HLA-DOB, HLA-DPA1, HLA-DPB1, HLA-DQA1, HLA-DQA2, HLA-DQB1, HLA-DQB2, HLA-DRA, HLA-DRB1, HLA-DRB5, HLA-E, HLA-F, HLA-G, ITGAM, JUN, PTGS1, STAT1
Column: 41593_2025_2151_MOESM6_ESM.xlsx-Microglia_Annotation_Signatures-MHCII-highrecovery

Genes (35): EGF, HGF, IGF1, IL10, IL11, IL13, IL15, IL17A, IL17B, IL17C, IL17D, IL17F, IL18, IL19, IL2, IL20, IL21, IL22, IL24, IL25, IL27, IL3, IL31, IL33, IL34, IL36RN, IL4, IL5, IL6, IL7, IL9, LIF, TGFB1, TNFSF10, VEGFA
Column: 41593_2025_2151_MOESM23_ESM.xlsx-a-Ifngr1; 41593_2025_2151_MOESM23_ESM.xlsx-a-Tnfrsf1a; 41593_2025_2151_MOESM23_ESM.xlsx-a-Csf2ra; 41593_2025_2151_MOESM23_ESM.xlsx-a-Tgfbr1

Paper: PMC12880918
